Paper: PMC9018147
Source: Rummagene, which extracts columns of genes from supplementary tables. Genes are given as human symbols even where the study used another organism, and not in the table's order.

Column: mmc2.docx-0-Closet_Gene
Genes (22): RARB, CFDP1, ADAM19, THSD4, TGFB2, PID1, DSP, SGF29, GSTCD, ARMC2, HTR4, CYP2A6, MTCL1, RIN3, FAM13A, TET2, CHRNA5, AGER, EEFSEC, SFTPD, HHIP, ADGRG6
